Paper: PMC7277219
Gene lists read by software from the paper's tables and supplementary files (Rummagene). Names were converted to human gene symbols, whatever the organism studied; row order is not kept.

Column: ijerph-17-03602.nxml--Coping_Strategies
Caption: of these strategies was somewhat less in the case of openness to experience (See **Table 2**)  Correlations between Big Five factors and Coping Strategies (n = 642)TOTALD1. EmotionF1F6F7F8F9D2. ProblemF2F5F10F12F13
Genes (8): F7, F8, F5, ATP5PF, F9, F10, F12, F2
